Paper: PMC8261504 (part 28 of 183)
Source: Rummagene, which extracts columns of genes from supplementary tables. Genes are given as human symbols even where the study used another organism, and not in the table's order.

Column: ADVS-8-2101458-s013.xlsx-S_Table_8_3_GSE21032-Unnamed_42
Caption: Supporting Table 8.3  Click here for additional data file
Genes (1910): A2M, ABAT, ABCA8, ABCB9, ABCD4, ABCE1, ABCG1, ABCG2, ABL1, ABR, ACACB, ACKR1, ACO2, ACOX1, ACSL1, ACSL3, ACTB, ACTG1, ACVR1, ADA, ADAM12, ADAM15, ADAM17, ADAMTS2, ADAMTS6, ADAT1, ADCK2, ADCY7, ADH1C, ADI1, ADO, ADORA1, ADORA2A, ADRA2A, ADSS1, AEN, AFG2B, AFTPH, AGO2, AK2, AK3, AK4, AKAP1, AKAP11, AKAP8L, AKR1B1, AKR1B10, AKR1C2, AKT2, AKT3, ALCAM, ALDH1A1, ALDH2, ALDH3A1, ALDH5A1, ALDH7A1, ALG10, ALG2, ALG6, ALOX15, AMD1, AMZ2, ANAPC2, ANAPC7, ANK3, ANKRD1, ANKRD13D, ANP32A, ANP32E, ANXA4, AP1G1, AP2A2, AP2B1, AP2M1, APBA2, APBB1IP, APBB2, APEX1, APLP2, APMAP, APOC1, APOL4, APRT, AQP3, AR, ARAP3, ARG1, ARGLU1, ARHGAP11A, ARHGAP6, ARHGEF10, ARHGEF17, ARHGEF19, ARHGEF2, ARID3C, ARL14, ARMH4, ARPC3, ARPC5, ARSD, ARSL, ARX, ASAH1, ASAP2, ASCL2, ASF1A, ASGR1, ASH2L, ASTN2, ATAD2B, ATF1, ATF2, ATF3, ATG13, ATG2A, ATG3, ATIC, ATP11A, ATP12A, ATP1B1, ATP2A3, ATP2B2, ATP2B4, ATP2C2, ATP4B, ATP5F1C, ATP5PB, ATP5PD, ATP6V1G2, ATP7A, ATR, ATRIP, ATXN7L1, ATXN7L3B, AURKA, AURKB, AVEN, AXIN2, AZGP1, AZIN1, B3GAT1, B4GALNT1, B4GALT2, B4GALT6, BACH1, BAD, BAG4, BAGE, BANF1, BASP1, BATF, BBIP1, BCAN, BCAR1, BCAS1, BCAS2, BCL2, BCL2A1, BCL2L1, BCL3, BCL6, BCOR, BDNF, BECN1, BID, BIN1, BIRC3, BIRC5, BLMH, BLVRA, BMERB1, BMP1, BMP5, BNC2, BNIP3, BNIP3L, BPHL, BRD2, BRIP1, BTC, BTF3, BTG1, BTK, BTN1A1, BTN3A3, BTRC, BUB1, BUB1B, BYSL, BZW2, C11orf68, C12orf57, C16orf90, C1GALT1, C1QA, C1QB, C1orf53, C1orf54, C3, C4orf36, C6orf118, C6orf62, C6orf89, C8B, CA12, CA2, CA6, CAD, CADM2, CALD1, CALM2, CALM3, CALML5, CALR, CAMK2B, CAMK2N1, CAMP, CANX, CAP2, CAPG, CAPN3, CAPN5, CAPRIN2, CARD11, CARF, CARS2, CASP14, CASP2, CASP3, CASP8AP2, CASR, CAST, CAV1, CAVIN1, CAVIN2, CBL, CBR1, CBX1, CBX4, CCDC149, CCDC74B, CCL1, CCL17, CCL2, CCL20, CCL3, CCN1, CCN2, CCNA2, CCNB1, CCNB2, CCNC, CCND2, CCND3, CCNE1, CCNE2, CCNG1, CCNH, CCNK, CCNL1, CCR2, CCR3, CCR6, CCR9, CCT2, CCT4, CCT6B, CD160, CD19, CD1E, CD22, CD2AP, CD34, CD37, CD3E, CD44, CD68, CD74, CD80, CD83, CD84, CD8B, CDC25A, CDC34, CDC40, CDC42BPA, CDC42EP2, CDC42SE2, CDC50B, CDC6, CDCA3, CDCA7, CDCA8, CDH13, CDH2, CDK1, CDK16, CDK4, CDK6, CDK8, CDKN1C, CDKN2AIP, CDKN2C, CDKN2D, CDKN3, CDV3, CDX4, CEACAM8, CEBPB, CEBPD, CEBPZ, CENPA, CENPC, CENPF, CENPI, CERS3, CES1, CFH, CFLAR, CGGBP1, CGRRF1, CHAF1A, CHCHD7, CHEK1, CHEK2, CHFR, CHIA, CHKB, CHODL, CHPT1, CHRM1, CISH, CKS2, CLCN1, CLDN17, CLDN7, CLEC12A, CLGN, CLIC2, CLOCK, CLPTM1L, CLPX, CLTB, CLU, CMPK2, CNN3, CNNM2, CNR2, CNTN2, COCH, COL14A1, COL19A1, COL1A1, COL1A2, COL20A1, COL22A1, COL3A1, COL4A2, COL6A2, COL7A1, COL8A2, COL9A2, COPS5, COPZ1, COPZ2, COXFA4L3, CPE, CPEB1, CPN2, CPNE1, CPS1, CPSF6, CR1, CR2, CREB1, CREB3L2, CREBL2, CRLF1, CRLF3, CRYBA4, CSDE1, CSF2RB, CSGALNACT1, CSGALNACT2, CSNK2A1, CSRP2, CST7, CSTB, CTBP1, CTDP1, CTDSP2, CTDSPL, CTF1, CTNNA2, CTSB, CTSE, CTSZ, CTU2, CUL1, CUL3, CWC25, CX3CR1, CXCL1, CXCL10, CXCL12, CXCL2, CXCL3, CXCL5, CXCL8, CYB5A, CYB5R2, CYCS, CYFIP1, CYP11B2, CYP1A1, CYP27A1, CYP2C19, CYP2E1, CYP2J2, CYP3A4, CYP4F12, CYTH1, CYTH2, DACT1, DAG1, DAP3, DAPP1, DARS1, DAXX, DBF4, DCAF10, DCAF7, DCHS1, DCLRE1C, DCT, DCTN4, DCTN6, DDIAS, DDR2, DDT, DDX17, DDX21, DDX39A, DDX4, DDX41, DECR2, DEFA1, DEFB1, DEFB107B, DEFB136, DEGS1, DEK, DENND2D, DENND5A, DFFA, DGAT1, DGAT2, DGKE, DHCR24, DHDDS, DHRS3, DHRS7C, DHTKD1, DHX15, DHX38, DHX9, DIAPH3, DIO2, DISP1, DKC1, DLD, DLG2, DLG5, DLL1, DMD, DMRT2, DNA2, DNAJA1, DNAJB9, DNAJC3, DNAJC5, DNASE1, DNASE1L2, DNM1, DNMT3L, DNTT, DOCK2, DOCK4, DOK3, DOK6, DPEP3, DPF2, DPY19L1, DRAP1, DRD2, DSC2, DSCAML1, DST, DTL, DTX3L, DTYMK, DUSP5, DUSP6, DUSP8, DYNAP, DYNC2LI1, DYRK3, E2F2, E2F3, E2F4, ECM1, ECSIT, EDC4, EDN1, EDN2, EFEMP1, EFHD2, EFNA3, EFNB1, EFNB2, EGF, EGFL7, EGR1, EHD4, EIF2AK2, EIF3E, EIF4B, ELAVL3, ELAVL4, ELF4, ELK3, ELL2, ELMO2, ELOVL1, EMP1, ENG, ENKD1, ENO2, ENO3, ENPP1, EOGT, EPB41L1, EPB42, EPCAM, EPHA1, EPHA10, EPHX2, EPOP, ERCC3, ERCC6, ERFE, ERLIN2, ERVW-1, ESM1, ESPL1, ESPN, ESR1, ESRP1, ESRRA, ETHE1, ETNK2, ETS2, ETV1, EVI5, EXOC3L1, EXOC5, EXOSC2, EXOSC4, EXOSC6, EXT1, EXTL2, EXTL3, EYA1, EYS, EZR, F13A1, F2, F7, FAAH, FABP4, FABP5, FADD, FAM110A, FAM167A, FAM185A, FAM20A, FAM216A, FAM50B, FANCI, FAR1, FARP1, FAS, FASN, FASTK, FASTKD4, FAXDC2, FBN2, FBP2, FBXO32, FBXW10, FBXW4, FBXW7, FCER2, FCMR, FCN2, FDXR, FEN1, FERMT1, FFAR2, FGF12, FGF18, FGF22, FGF23, FGF8, FGFR2, FGFR3, FGFR4, FHOD3, FIBP, FIGNL1, FLOT1, FMO5, FN1, FNDC3A, FNIP1, FOLH1, FOLR1, FOS, FOSL1, FOSL2, FOXA3, FOXF1, FOXF2, FOXK2, FOXO4, FPR1, FRMD4A, FRY, FSHB, FST, FTO, FUT1, FXN, FXR1, FXYD3, FXYD5, FXYD6, FYN, FZD2, FZD6, G0S2, G6PC3, GABRB2, GADD45A, GADD45B, GADD45G, GADD45GIP1, GAL, GALK2, GALNS, GALNT7, GALR2, GAPDHS, GART, GAS1, GAS2, GAS2L2, GATA1, GATA2, GATA3, GATM, GBP3, GCGR, GDE1, GDF15, GDF5, GDI2, GEM, GET4, GFRA3, GGH, GIGYF2, GIT1, GJB2, GK, GKAP1, GLCE, GLS, GLT8D1, GM2A, GMPPB, GMPS, GNA11, GNAI1, GNAI2, GNAO1, GNAQ, GNB5, GNG10, GNG12, GNG5, GNG8, GNGT2, GNPNAT1, GOT2, GPAM, GPC4, GPER1, GPI, GPR143, GPR160, GPR87, GPRC5A, GPX3, GPX8, GRAMD1A, GRAMD1B, GRB2, GRB7, GRIA1, GRK2, GRK3, GRK5, GRK7, GRM6, GRM7, GSK3A, GSTK1, GSTP1, GSTZ1, GTF2A2, GTF2F2, GTF2H4, GUK1, GULP1, H1-10, H1-2, H1-4, H2AC14, H2AC6, H2AX, H2BC11, H2BC17, H2BC3, H2BC9, H4C16, HADH, HADHB, HAPLN3, HAS2, HAS3, HBEGF, HCFC1, HCK, HCLS1, HDAC10, HDAC11, HDAC2, HDGF, HEG1, HELLS, HELZ2, HES4, HES6, HEXA, HEXB, HIF1A, HIP1, HIP1R, HK2, HLA-B, HLA-C, HLA-DPA1, HLA-DPB1, HLA-DQA1, HLA-DQB1, HLA-DRB4, HMBS, HMGCS1, HMGCS2, HNRNPAB, HNRNPDL, HNRNPF, HNRNPU, HOXA10, HOXA13, HOXA3, HOXA5, HOXA9, HOXB2, HOXC5, HPD, HPGD, HRAS, HRC, HRH1, HRH4, HS3ST1, HS3ST2, HS3ST3A1, HS3ST3B1, HSD3B2, HSF1, HSPA1A, HSPA1B, HSPA1L, HSPA2, HSPA4, HSPA8, HSPA9, HSPB1, HSPB8, HSPD1, HSPE1, HSPG2, HSPH1, ID1, ID2, ID3, IDE, IDH3A, IER3IP1, IFFO2, IFI44, IFIH1, IFIT1, IFITM1, IFNAR2, IFNB1, IFNGR1, IFNGR2, IGF2R, IGFALS, IKBKG, IL13, IL15, IL19, IL1A, IL1R1, IL1RN, IL22RA1, IL2RB, IL2RG, IL33, IL33R, IL4, IL4R, IL5, IL6, IL6R, IL7R, ILK, INHBC, INMT, INPP5B, INPP5D, INSIG1, INSIG2, INSL4, INTU, IPO9, IQGAP1, IRAK3, IRF7, IRS2, ISG15, ISG20, ISYNA1, ITGA3, ITGA5, ITGA6, ITGA7, ITGAV, ITGB1, ITGB2, ITGB3, ITIH2, ITIH5, ITLN1, ITPR2, ITSN2, JADE1, JAG1, JAK2, JPH1, JUN, JUNB, KANK4, KAT6B, KBTBD11, KCNA7, KCNAB1, KCND3, KCNJ16, KCNK15, KCNK5, KCNQ1, KCNS3, KCTD10, KCTD12, KDELR1, KDM5B, KDR, KIF11, KIF14, KIF18B, KIFC3, KIR2DL4, KITLG, KL, KLF10, KLF4, KLF5, KLF6, KLF9, KLHL2, KLHL30, KLK11, KLK12, KLRC2, KLRC3, KNG1, KNSTRN, KPNA2, KRAS, KRT10, KRT12, KRT17, KRT18, KRT19, KRT20, KRT34, KRT4, KRT7, KRTAP12-4, KYNU, L2HGDH, LAG3, LAMA2, LAMB3, LAMP2, LARP1B, LBR, LCK, LCN2, LCORL, LDHA, LDHB, LDHD, LGALS1, LGALS3, LHFPL2, LHPP, LIN28A, LIPA, LIPC, LMAN2, LMNB1, LMNB2, LOX, LPAR1, LPCAT1, LPL, LPP, LRCH2, LRFN4, LRP8, LRRC10B, LRRC23, LRRC49, LRRN2, LRRN4CL, LSM4, LTB, LTBP2, LTBP3, LTBP4, LUM, LY6H, LYN, LYNX1, LYPD4, LYRM7, LYRM9, LYSMD1, LYST, LYZ, MAD2L1, MAFF, MAGEA1, MAGIX, MAK, MAN1B1, MAN2A1, MAP2K1, MAP2K2, MAP2K3, MAP2K6, MAP2K7, MAP3K1, MAP3K7CL, MAPK1, MAPK12, MAPK14, MAPK3, MAPK8, MAPK8IP2, MAPK8IP3, MAPK9, MAPKAPK3, MAPKBP1, MAPRE1, MAPRE2, MARCKS, MARCKSL1, MARVELD1, MAT2A, MBL2, MBOAT7, MCM3, MCM4, MCM5, MCM7, MCTP2, MDH1, MDM2, MEAF6, MECOM, MED1, MED12, MEF2C, MEIS1, MEIS2, MEMO1, MEOX1, MESD, MFAP4, MFF, MFNG, MFSD8, MGAT5, MGLL, MICAL2, MINDY2, MKI67, MLH1, MLLT10, MLLT3, MLPH, MMD, MMP12, MMP9, MNAT1, MOBP, MORN1, MOXD1, MPDU1, MPRIP, MPV17L, MPZL1, MRFAP1L1, MRPL15, MRPL9, MRPS12, MS4A1, MS4A7, MSH6, MSRB3, MSX1, MT1F, MT3, MTAP, MTARC1, MTCL1, MTERF1, MTHFD2, MTOR, MTUS1, MUC1, MUSK, MUTYH, MVK, MX2, MYB, MYBBP1A, MYCBP2, MYH8, MYL2, MYL4, MYL6B, MYO1C, MYO1D, MYO1E, MYO5B, MYO6, MYOC, N4BP1, NABP1, NACC2, NAGA, NANS, NAP1L1, NAPB, NARS2, NAT1, NAV2, NCAM1, NCAPG, NCAPH, NCBP1, NCBP2, NCKAP1, NCOR1, NCSTN, NDN, NDRG1, NDRG4, NDUFA13, NDUFA2, NDUFA6, NDUFAF1, NDUFB3, NDUFB5, NDUFC2, NECTIN4, NEFH, NEFM, NEIL2, NEK2, NET1, NETO2, NEU1, NFATC1, NFATC2, NFATC4, NFE2L3, NFIL3, NFKB1, NFKB2, NFKBIA, NFKBIB, NFKBIZ, NGF, NINL, NIPSNAP1, NKAIN1, NKX6-1, NLRP7, NME1, NMRAL1, NOL7, NOTCH1, NOTCH3, NPEPPS, NPL, NPM1, NPRL2, NPRL3, NPTX1, NR1H2, NR1I2, NR3C1, NR4A1, NR5A2, NRARP, NRAS, NRG1, NRGN, NRIP1, NRP1, NSD2, NTF3, NTF4, NTRK1, NTRK3, NUCB1, NUCB2, NUP155, NUP210, NUP37, NUP43, NUP50, NUP62, NUP85, OAS1, OGG1, OLFM1, OLFM4, OLR1, ONECUT1, OR2T12, OR5D14, OR6C76, ORAI3, OSBPL1A, OSBPL5, OTUD5, OTX1, OVOL1, P4HA1, PABPC5, PAFAH1B2, PAK5, PAK6, PAM, PARD3, PARD6A, PARK7, PARM1, PARPBP, PAX2, PBX3, PC, PCDH10, PCDHB13, PCDHB6, PCDHGA12, PCDHGB7, PCGF5, PCK1, PCM1, PCNA, PCOLCE2, PCTP, PCYOX1, PCYT1B, PCYT2, PDCD5, PDE3B, PDE4DIP, PDGFC, PDGFRB, PDHA1, PDIA6, PDK1, PDLIM3, PDPK1, PDXK, PDZK1IP1, PEA15, PER1, PFDN4, PFKL, PFN2, PGAP1, PGK1, PGM2L1, PGRMC2, PHACTR2, PHB2, PIK3C2A, PIK3CB, PIK3CG, PIK3IP1, PIK3R3, PIM1, PIP4K2B, PIP5K1C, PKLR, PKMYT1, PKP1, PLA2G2F, PLA2G5, PLA2G7, PLA2R1, PLAG1, PLAGL1, PLAUR, PLBD1, PLCD4, PLCG1, PLCG2, PLEK2, PLEKHA3, PLEKHA6, PLEKHG1, PLEKHH3, PLK2, PLK3, PLK4, PLOD2, PLP2, PLTP, PLXDC1, PLXNB1, PM20D2, PMEPA1, PMPCA, PNN, PNP, POLA1, POLD2, POLD4, POLE2, POLE3, POLR1D, POLR2H, POLR2L, POLR3K, PON1, PON2, PON3, POT1, POTEB, POU2AF2, POU2F3, POU3F1, POU4F1, POU5F1, POU6F1, PPARA, PPARGC1B, PPEF2, PPFIBP1, PPP1CA, PPP1CB, PPP1R12A, PPP1R13B, PPP1R16B, PPP1R8, PPP2CA, PPP2CB, PPP2R1A, PPP2R1B, PPP2R5B, PPP2R5C, PPP2R5D, PPP3CB, PQBP1, PRAF2, PRC1, PRDX2, PRDX6, PREB, PRELID2, PRIM1, PRKACA, PRKACB, PRKAR2A, PRKAR2B, PRKCB, PRKCD, PRKCG, PRKCSH, PRKX, PRLR, PRND, PROM2, PRPS1L1, PRR7, PRRG4, PSD3, PSENEN, PSMA1, PSMA2, PSMA5, PSMA8, PSMB1, PSMB3, PSMB5, PSMB8, PSMB9, PSMC2, PSMC3, PSMC5, PSMC6, PSMD1, PSMD2, PSMD3, PSMD4, PSMD5, PSMD7, PSMD8, PSMD9, PSORS1C2, PSRC1, PTEN, PTGER4, PTGES, PTK6, PTMA, PTP4A2, PTPN11, PTPN20, PTPN9, PTPRB, PTPRC, PTPRD, PTPRF, PTPRK, PTPRM, PTPRR, PTTG1, PURA, PWP1, PXMP4, PXN, PYGB, PZP, QTMAN, RAB27A, RAB29, RAB2A, RAB30, RAB34, RAB3B, RAB6A, RABAC1, RAC1, RACK1, RAD1, RAD51B, RAD9A, RAE1, RAET1L, RAMP3, RAN, RANBP6, RARA, RARB, RASA1, RASAL1, RASGRP3, RASL11B, RB1, RBFA, RBM19, RBMX, RBP4, RBPJ, RBPMS, RCAN1, RCAN2, RCHY1, RELA, REM1, RENBP, RET, RETNLB, RFC3, RFC4, RFC5, RFX5, RGCC, RGS17, RGS2, RGS3, RGS5, RHOA, RHOC, RICTOR, RIMS1, RIMS3, RIPOR2, RNASE4, RNASEH2B, RNF103, RNF14, RNF182, RNF19A, RNF24, RNH1, ROMO1, RORC, RPA1, RPA2, RPL10A, RPL11, RPL13A, RPL18, RPL18A, RPL26L1, RPL28, RPL3, RPL36, RPL4, RPL7, RPLP2, RPP14, RPP30, RPRM, RPS12, RPS18, RPS2, RPS23, RPS27, RPS27A, RPS3A, RPS4X, RPS6KA1, RPS6KA5, RRAS2, RREB1, RSL24D1, RSRC2, RTN4R, RUNX1, RXRB, RXYLT1, RYBP, RYR1, S100A8, S100A9, SAG, SAP18, SAP30, SAR1A, SAT1, SBK1, SCAMP2, SCAMP3, SCARB1, SCARB2, SCD, SCEL, SCFD2, SEC13, SEC61A2, SEC61B, SEC62, SEL1L3, SELE, SELENBP1, SELENOM, SELENOP, SEMA3B, SEMA3E, SEMA4B, SEMA4D, SEMA5A, SEMA6A, SEMA6C, SEMA7A, SENP2, SERP1, SERPINA5, SERPINB1, SERPINB2, SERPINE1, SET, SETD7, SFN, SFXN1, SFXN3, SGCB, SGCE, SGK1, SGO1, SGO2, SH2B1, SH2D3C, SH3BGRL, SHC3, SHMT2, SHROOM3, SHTN1, SIAH1, SIAH2, SLC12A2, SLC15A3, SLC16A1, SLC16A3, SLC1A4, SLC20A1, SLC20A2, SLC22A13, SLC22A7, SLC24A3, SLC25A11, SLC25A16, SLC25A17, SLC26A2, SLC26A4, SLC2A1, SLC2A3, SLC30A2, SLC30A7, SLC31A1, SLC34A1, SLC35A3, SLC35E1, SLC38A1, SLC38A10, SLC38A2, SLC39A12, SLC3A2, SLC43A3, SLC47A1, SLC50A1, SLC66A2, SLC6A11, SLC6A9, SLC7A11, SLC8A1, SLCO3A1, SMARCA2, SMARCA4, SMARCD3, SMG7, SMPD1, SMPD2, SMPD4, SMS, SNAI2, SNAPC5, SNRNP70, SNRPA1, SNRPD3, SNRPF, SNRPN, SNTB1, SOCS2, SOD1, SORBS2, SORBS3, SORD, SORT1, SOS1, SOX12, SOX7, SP110, SP3, SPAG5, SPAST, SPATA18, SPATA7, SPATA9, SPATS2L, SPC25, SPCS1, SPDEF, SPESP1, SPI1, SPINK1, SPINK2, SPINK7, SPN, SPOCK1, SPP1, SPRED2, SPSB1, SPTBN2, SRC, SREBF1, SRF, SRGAP3, SRGN, SRM, SRPRA, SRSF1, SRSF6, SRSF7, SRXN1, SS18, SSH2, SSRP1, ST13, ST3GAL3, ST6GALNAC1, ST6GALNAC2, ST8SIA4, STAG3, STAM, STARD4, STARD5, STARD7, STAT1, STAT3, STAT5A, STAU2, STK4, STMN1, STRBP, STRN3, STX17, STX3, STXBP2, SULT1A1, SUPT5H, SWAP70, SYCP1, SYK, SYN3, SYNCRIP, SYT5, SYT8, SYTL4, TAB2, TACSTD2, TAF6, TAF9, TAGLN3, TARDBP, TAS2R41, TAT, TAX1BP1, TBC1D22B, TBCEL, TBX21, TCEA2, TCEAL1, TCF12, TCF7L2, TCP1, TECTA, TEKT5, TET1, TF, TFDP1, TFDP2, TFF1, TFRC, TGFB1, TGFB2, TGFB3, TGIF1, TGM1, THBS1, THOC6, THY1, TIAL1, TIAM1, TICAM2, TIFA, TIMM50, TIMM8A, TIMP1, TIMP3, TIRAP, TJP3, TK1, TKT, TLCD3A, TLCD4, TLE4, TLK2, TLN1, TLX2, TM4SF1, TM4SF5, TM7SF2, TMBIM4, TMED1, TMEFF2, TMEM147, TMEM14B, TMEM176A, TMEM259, TMEM50B, TMEM98, TMT1A, TMX2, TNFAIP2, TNFAIP3, TNFRSF12A, TNFRSF1A, TNFRSF1B, TNFRSF4, TNFRSF8, TNFRSF9, TNFSF4, TNS3, TOMM5, TOP2A, TOP2B, TOPBP1, TOX4, TP53, TP53INP1, TPBG, TPPP3, TPRG1L, TPSB2, TPT1, TPX2, TRA2B, TRADD, TRAF1, TRAF3, TRAF4, TRAF5, TRAM1, TRIB2, TRIB3, TRIM13, TRIM21, TRIM22, TRIM25, TRIM37, TRIM46, TRIM9, TRIML1, TRIO, TRIR, TRPM4, TRPS1, TRPV2, TRPV6, TSC1, TSC22D1, TSC22D2, TSEN15, TSHB, TSLIG3B, TSPAN4, TTLL4, TTYH2, TUBA1B, TUBAL3, TUBB4B, TUBD1, TUT4, TVP23B, TXNIP, TYMP, TYMS, TYR, TYROBP, UBA1, UBA52, UBC, UBD, UBE2C, UBE2J1, UBE2L6, UBE2T, UBE2U, UCHL1, UCP2, UGCG, UGGT2, UGT1A7, UGT2A3, UHMK1, ULK2, ULK3, UNC119B, UQCRB, UQCRQ, USB1, USE1, USF2, USP18, USP26, USP34, UST, UTP4, UTS2, VANGL1, VAT1, VCAN, VDAC1, VDAC3, VEGFA, VEGFD, VLDLR, VPS28, VRK3, VSNL1, VTI1A, VTN, WASL, WDR33, WDR53, WIPF1, WNT10B, WNT11, WNT3, WNT5B, WNT8B, WNT9A, WSB1, WT1, WWC1, XBP1, XK, XPA, XPC, XPNPEP1, YEATS2, YES1, YKT6, YTHDF3, YWHAQ, ZBED2, ZBP1, ZBTB10, ZBTB12, ZBTB14, ZBTB16, ZBTB26, ZC3H12C, ZFAND6, ZFP57, ZFP90, ZNF141, ZNF146, ZNF195, ZNF275, ZNF436, ZNF469, ZNF512, ZNF521, ZNF582, ZNF638, ZNF706, ZNF750, ZNF814, ZNRF3, ZSWIM1

Column: ADVS-8-2101458-s013.xlsx-S_Table_8_3_GSE21032-Unnamed_43
Caption: Supporting Table 8.3  Click here for additional data file
Genes (1903): A1CF, AARS1, AASS, ABCA4, ABCA5, ABCA8, ABCB1, ABCB4, ABCB8, ABCC1, ABCC4, ABCE1, ABCG1, ABHD4, ABLIM1, ABRAXAS1, ABT1, ACAA1, ACAA2, ACACA, ACAD9, ACADL, ACAT1, ACKR3, ACO2, ACOT2, ACSL1, ACSL4, ACTB, ACTG1, ADAM15, ADAM8, ADAMTS14, ADAMTS20, ADCY3, ADCY4, ADD3, ADGRE2, ADH6, ADIPOQ, ADISSP, ADM, ADORA3, ADRA1A, ADRB2, AEBP2, AFDN, AGL, AGPS, AGTRAP, AGXT, AHCTF1, AHCY, AHCYL1, AHNAK2, AIF1L, AIFM2, AIMP2, AK1, AK4, AKAP12, AKNA, AKR1C1, AKT2, AKTIP, ALAD, ALB, ALDH18A1, ALDH3A1, ALDH7A1, ALK, ALMS1, ALOX5AP, ALPL, AMD1, AMT, ANAPC4, ANAPC5, ANG, ANGPTL4, ANKDD1A, ANKRD36, ANKRD55, ANP32E, ANXA1, ANXA11, AP2A2, AP2B1, AP2S1, APAF1, APBB2, APEX1, APH1B, APLP2, APOA4, APOA5, APOBEC1, APOL2, APP, APPL1, APPL2, AQP11, AR, ARF1, ARF3, ARFGEF1, ARFGEF2, ARFGEF3, ARG2, ARHGAP35, ARHGDIB, ARHGEF12, ARHGEF6, ARHGEF9, ARIH2, ARMCX2, ARRB1, ARRB2, ARSF, ASB10, ASCL1, ASF1A, ASF1B, ASH2L, ASIC1, ASNS, ASNSD1, ASPH, ASPM, ASS1, ATF1, ATF3, ATF4, ATF7IP2, ATMIN, ATP1B2, ATP2A2, ATP2B2, ATP2B3, ATP5F1D, ATP5MC3, ATP5PB, ATP6V0D2, ATP6V1G1, ATP8B2, AURKA, AURKAIP1, AWAT1, AXL, B2M, B3GAT1, BACH2, BAIAP2, BAK1, BAP1, BASP1, BAX, BBIP1, BCAR3, BCAT1, BCL2, BCLAF1, BCOR, BDNF, BEGAIN, BHLHE40, BHMT, BICRAL, BIN1, BIRC3, BLM, BMAL1, BMERB1, BMI1, BMP15, BMP2K, BMP7, BMPR2, BMX, BOP1, BRCA1, BRCA2, BRINP3, BST2, BTBD10, BTLA, BTN2A1, BTRC, BUB1, BUB1B, C1R, C1S, C4B, C5orf22, C7, CA1, CA12, CABP1, CACHD1, CACNA1C, CACNA1D, CACNG4, CADM1, CADPS, CALB1, CALHM6, CALM1, CALR, CAMK2A, CAMK2B, CAMK2D, CAMK4, CAMLG, CAMP, CANT1, CAPN2, CAPN5, CARNMT1, CASP1, CASP6, CASQ2, CAT, CAV1, CBL, CBLB, CBX5, CBY1, CCDC170, CCDC32, CCDC34, CCDC47, CCDC80, CCDC85B, CCHCR1, CCL11, CCL16, CCL20, CCL21, CCL3L1, CCL5, CCN1, CCN5, CCNA2, CCNB1, CCNB1IP1, CCNB2, CCND1, CCND2, CCND3, CCNE1, CCNE2, CCNF, CCNG1, CCNH, CCNJL, CCNT1, CCNT2, CCR1, CCR4, CCR7, CCT3, CCT5, CCT8, CD14, CD200, CD24, CD28, CD302, CD34, CD3D, CD3G, CD44, CD48, CD55, CD59, CD68, CD72, CD81, CD86, CD9, CDC20, CDC25A, CDC25C, CDC42, CDCA3, CDCA4, CDCA7, CDH2, CDK1, CDK19, CDK2, CDK2AP2, CDK6, CDKN1A, CDO1, CDS1, CDSN, CDV3, CEACAM7, CEBPA, CEBPB, CEBPD, CENPE, CENPF, CENPM, CENPP, CEP170, CEP170B, CEP43, CEPT1, CERS6, CERT1, CFD, CFHR1, CHAF1B, CHD1, CHD7, CHEK2, CHI3L2, CHIC2, CHKA, CHN2, CHP2, CHRNG, CHST1, CHST12, CHST2, CHST5, CHST7, CIITA, CILK1, CIRBP, CISD2, CKAP2, CKS1B, CLC, CLCA2, CLCF1, CLDN11, CLDN17, CLDN18, CLDN4, CLDN5, CLDND2, CLEC11A, CLEC12B, CLEC2B, CLK2, CLOCK, CLU, CMBL, CMKLR2, CMPK1, CNIH4, CNKSR3, CNOT11, CNOT9, CNTF, CNTFR, COBLL1, COCH, COIL, COL14A1, COL1A2, COL4A1, COL4A4, COL4A5, COL4A6, COL5A1, COL7A1, COL9A3, COLEC10, COLGALT2, COMMD6, COMT, COPG1, COPS8, COQ3, CORO1C, COTL1, COX5B, COX6A1, COX6B1, COX7B, CPAP, CPEB3, CPNE9, CPSF1, CPT2, CRADD, CRAT, CREB1, CREB3, CREBBP, CREBZF, CREM, CRLF1, CRY1, CS, CSGALNACT2, CSN2, CSNK2A1, CST3, CTDSPL, CTNNB1, CTNNBL1, CTPS1, CTSG, CTSK, CTSS, CTSZ, CUL1, CUL2, CUL5, CUL9, CUX2, CX3CR1, CXCL3, CXCL5, CXorf38, CYCS, CYFIP2, CYP17A1, CYP1B1, CYP26C1, CYP27B1, CYP2B6, CYP39A1, CYP3A5, CYP4X1, CYP7B1, CYREN, DAB2, DACT2, DAPP1, DAXX, DBP, DCAF13, DCAKD, DCLRE1C, DCT, DCTN4, DCTPP1, DDB1, DDB2, DDC, DDIT3, DDX17, DDX41, DEFA3, DEFB104B, DEFB134, DESI2, DGKI, DHCR24, DHDDS, DHPS, DHRS3, DHTKD1, DIPK1A, DKK1, DLC1, DLG1, DLGAP4, DLGAP5, DLL3, DLST, DLX4, DLX6, DMAC2L, DMD, DNAJA1, DNAJA3, DNAJA4, DNAJB2, DNAJB9, DNAJC19, DNAJC4, DNM1, DNM1L, DNM3, DOCK11, DOCK4, DOCK6, DPM2, DPY19L1, DPYD, DRC10, DRD3, DSG1, DSG2, DSG3, DTL, DTX3L, DUS2, DUSP1, DUSP12, DUSP2, DUSP5, DUSP7, DUSP9, DVL1, DVL2, DYNC1H1, DYNC1I2, DYNC2I2, DYNLT3, DYNLT5, DYRK2, E2F2, ECH1, EDA, EDN1, EDN3, EDNRB, EEF1A1, EEF1A2, EEF2, EEIG1, EGF, EGFL7, EGR2, EGR4, EHF, EHHADH, EID2, EIF1, EIF1AX, EIF1B, EIF2AK2, EIF2S2, EIF3A, EIF3F, EIF3H, EIF3J, EIF3L, EIF4A2, EIF4A3, EIF4E1B, EIF4EBP1, EIF5A2, ELAPOR1, ELP6, EMP1, EMP3, ENPP2, ENTPD4, ENY2, EP300, EPB41L4A, EPHA4, EPHX1, EPOR, EPRS1, EPS8L2, ERBB2, ERCC6L, ERI3, ERICH5, ESD, ETS2, EVI2A, EWSR1, EXO1, EXOSC3, EXOSC7, EXOSC9, EZR, F2R, F9, FAAP100, FABP1, FABP4, FABP5, FADS1, FAIM2, FAM107B, FAM169A, FAM174B, FAS, FAXC, FBXO38, FBXO42, FBXW7, FCGR1A, FCGR2A, FCHO1, FEN1, FES, FEZ2, FGF13, FGF17, FGF2, FGF4, FGF7, FGF9, FGFR2, FGFR4, FGG, FGL2, FGR, FKBP14, FKBP2, FKBP4, FKRP, FLII, FLOT2, FLRT2, FLT1, FLT3, FN1, FOS, FOSL2, FOXD2, FOXO1, FOXO3, FOXO4, FOXP1, FRAS1, FSHR, FST, FUBP3, FYN, FZD1, FZD2, FZD3, G0S2, G3BP2, GAB1, GABARAP, GABBR1, GADD45A, GADD45B, GAL3ST4, GALK1, GALM, GALNT10, GAP43, GAS2L1, GATA3, GBA1, GBP1, GBP4, GBP7, GCLC, GCNT2, GDF5, GDI2, GDNF, GEM, GEMIN6, GFI1, GFPT2, GGA2, GGH, GHR, GIMAP8, GINS2, GJB1, GJC1, GK, GK2, GLMN, GLRX, GLS2, GMPPB, GMPR, GNAI1, GNAS, GNAZ, GNB1, GNG11, GNG13, GNG2, GNG4, GNG5, GNG7, GNPAT, GOLGA7, GOLM1, GOSR2, GP1BB, GPC1, GPC2, GPC3, GPD1L, GPR153, GPR37, GPR39, GPR87, GPRASP1, GPRC5B, GPSM2, GPT, GRB2, GRB7, GREM2, GRHL2, GRK5, GRK7, GRN, GRSF1, GSK3A, GSK3B, GSN, GSS, GSTT2, GTF2A1, GTF2H2, GTF2H4, GTPBP1, GYG1, GZMA, GZMK, H1-2, H1-5, H2AC6, H2AX, H2AZ2, H2BC13, H2BC21, H3C13, H4C5, H4C8, H6PD, HADHA, HAP1, HARS2, HAS2, HAT1, HAVCR2, HBA1, HBB, HCK, HCLS1, HCST, HDAC10, HDAC4, HDC, HECTD4, HELLS, HEPH, HEXIM1, HGF, HGFAC, HHLA1, HIBADH, HIF1A, HILPDA, HINT3, HIPK1, HIRIP3, HIVEP2, HK2, HLA-C, HLA-DMA, HLA-DPB1, HLA-DQA1, HLA-DQB1, HLA-DRB4, HLA-DRB5, HLA-E, HLX, HMGA1, HMGB3, HMGCS1, HMGCS2, HMGN1, HMX1, HNF1B, HNMT, HNRNPA2B1, HNRNPA3, HNRNPAB, HNRNPC, HNRNPH1, HOOK1, HOXB9, HOXC9, HOXD9, HPGDS, HRAS, HSD11B2, HSD17B14, HSD3B2, HSD3B7, HSF1, HSPA13, HSPA1B, HSPA5, HSPA8, HSPB8, HSPD1, HSPE1, HSPH1, HTRA3, HYAL3, IARS1, ICAM1, ICAM4, ICE1, ID1, ID2, ID3, IDO1, IER2, IER3IP1, IFITM1, IFITM2, IFITM3, IFNA13, IFNA21, IFNA5, IFNB1, IFRD1, IGF1R, IGF2BP3, IGF2R, IGFBP1, IGFBP2, IGFBP4, IGFBP7, IGSF3, IKBKB, IKBKG, IKZF2, IL13, IL17RE, IL18, IL1RN, IL24, IL2RA, IL33, IL4R, IL5, IL5RA, ILF2, IMP3, IMPACT, IMPDH1, INS, INSL3, INSR, INTS8, INTS9, IP6K1, IPCEF1, IQCK, IRF4, IRF7, IRS1, IRX4, ISG15, ISG20, ISLR, ISYNA1, ITGA1, ITGA4, ITGA5, ITGA9, ITGAM, ITGB1, ITGB7, ITGB8, ITM2B, ITM2C, ITPK1, ITPKA, ITPR1, ITPR2, ITPR3, ITPRIPL2, ITSN1, ITSN2, JADE2, JAG1, JAK1, JAML, JMJD7-PLA2G4B, JUN, KANSL1L, KAZALD1, KBTBD2, KCNA10, KCNE5, KCNH1, KCNMA1, KCNQ5, KCTD3, KDELR2, KDM4B, KDM5B, KDM5D, KDSR, KHK, KHNYN, KHSRP, KIF11, KIF14, KIF20A, KIF22, KIF2C, KIF3A, KIF5A, KIFAP3, KIFC1, KIR2DS1, KIRREL1, KLF10, KLF13, KLF5, KLF6, KLHDC7A, KLK1, KLK10, KLK9, KMO, KPNA4, KPNB1, KRAS, KRT14, KRT17, KRT23, KRT36, KRT7, KRTCAP2, KYNU, LAMC1, LAMP1, LAMP3, LAMP5, LAPTM5, LAT, LATS1, LAX1, LBH, LCK, LCN2, LCP1, LGALS1, LGALS3, LGALS3BP, LGALS8, LGALS9, LGR4, LHFPL6, LIF, LIFR, LIG1, LILRB5, LIM2, LIN28B, LIPA, LIPF, LITAF, LIX1, LMBRD1, LMLN, LMNB1, LMNB2, LMO2, LMTK2, LONP1, LPAR2, LPAR6, LPXN, LRAT, LRG1, LRP1, LRRC10, LRRC14, LRRC8E, LRRFIP1, LSM12, LSM5, LSM6, LSM7, LTA, LTB, LTBP1, LTBP3, LUZP4, LXN, LY6E, LY86, LYN, LYRM2, M6PR, MAFF, MAFK, MAGEA10, MAGOH, MAML3, MAN1C1, MAN2A1, MAN2A2, MAN2B1, MAP1A, MAP2K1, MAP2K3, MAP2K6, MAP3K1, MAP3K10, MAP3K7, MAP3K8, MAPK1, MAPK10, MAPK15, MAPK3, MAPK8, MAPK8IP3, MAPKAP1, MAPKAPK2, MAPT, MAST3, MATK, MATN2, MCM10, MCM4, MCM6, MCM8, MCTS1, MDH2, MDM2, MECOM, MED13L, MED21, MED4, MED6, MEI1, MEP1B, MEPCE, MERTK, METRNL, METTL16, MEX3C, MGAM, MGAT4B, MGP, MGST1, MICB, MIF, MIPOL1, MITF, MKI67, MLEC, MLH1, MLH3, MLKL, MLLT3, MMP1, MMP10, MMP12, MMP8, MNAT1, MND1, MNDA, MNT, MOAP1, MORF4L2, MOV10L1, MPHOSPH9, MPI, MPO, MPP3, MPV17, MR1, MREG, MRPL11, MRPL19, MRPL49, MRPS12, MRPS25, MRPS26, MS4A1, MS4A6A, MSH5, MSR1, MSRB3, MSX2, MT1E, MTHFD1, MTM1, MTSS1, MTUS1, MTX2, MUC1, MUC5B, MVK, MVP, MYBBP1A, MYBL2, MYC, MYEF2, MYH10, MYL2, MYO18A, MYO5C, MYO6, MYOG, MYT1, N4BP1, NAA10, NAALAD2, NACC2, NADK, NAP1L4, NASP, NAT1, NAV1, NAV2, NCAPD2, NCAPD3, NCK1, NCKIPSD, NCMAP, NCOA3, NCOA5, NCOR1, NCOR2, NDC1, NDFIP1, NDRG1, NDUFA2, NDUFA3, NDUFA7, NDUFB3, NDUFB8, NECTIN2, NEK10, NEK2, NELFCD, NEUROG1, NFAT5, NFATC2, NFATC3, NFE2L2, NFIC, NFKB1, NFKBIB, NFKBIZ, NFX1, NFYB, NGFR, NID2, NIF3L1, NIN, NME2, NME4, NMRK2, NMU, NOAZFP, NOTCH4, NOX1, NPC2, NPM1, NR2F1, NR3C2, NR4A1, NRAS, NRG1, NRIP1, NSD2, NSFL1C, NT5DC2, NTNG1, NUAK1, NUDT11, NUP205, NUP54, NUP93, NUPR1, NUTF2, OAS2, OAS3, OASL, OAT, OCEL1, OGDHL, OGFRL1, OLFML2B, ONECUT1, OPN3, OPRM1, OR14C36, OR1C1, OR51B4, OR6C70, OR9A2, ORC6, OTULINL, OVOL1, OXCT1, OXTR, P2RY2, P4HA2, P4HA3, PABIR2, PAFAH1B1, PAICS, PAK4, PAK6, PAOX, PAPOLA, PARD6G, PARK7, PARM1, PARP1, PASK, PBXIP1, PCBP2, PCCB, PCDH1, PCDH7, PCDHB11, PCDHB14, PCDHGA8, PCDHGB7, PCF11, PCLAF, PCNT, PCNX2, PCSK7, PCYT2, PDCD4, PDE3B, PDE6D, PDGFC, PDGFRB, PDGFRL, PDHB, PDIA4, PDS5B, PDSS2, PDX1, PDZK1, PEBP1, PECAM1, PEG3, PELI1, PERP, PEX19, PEX5, PFKFB3, PFKP, PGD, PGK1, PGM1, PGP, PGPEP1, PGR, PGRMC2, PHB1, PHC1, PHF7, PHGDH, PHLDA1, PHLDA2, PHTF2, PHYHD1, PIERCE1, PIGU, PIK3C3, PIK3CA, PIK3CB, PIK3CD, PIK3R1, PIK3R2, PIK3R5, PILRA, PIP4P1, PIP5K1B, PIP5K1C, PITX2, PKIA, PKIG, PLA2G2E, PLA2G3, PLA2G4A, PLA2G4B, PLA2G5, PLAG1, PLAT, PLCB2, PLCB3, PLCL2, PLD1, PLEC, PLEK, PLEKHA5, PLEKHA6, PLEKHG2, PLPPR3, PMAIP1, PMEPA1, PNOC, PNP, POFUT2, POGLUT1, POLE, POLI, POLM, POLR2H, POLR2I, POMC, PPARGC1A, PPBP, PPIA, PPIB, PPP1CC, PPP1R12A, PPP1R12C, PPP1R2, PPP2CA, PPP2CB, PPP2R1A, PPP2R1B, PPP2R2C, PPP2R5D, PPP5C, PRAF2, PRAG1, PRDM1, PRDM13, PRDM8, PRDX4, PRELID2, PRF1, PRG2, PRIM1, PRIM2, PRKAB2, PRKACA, PRKACB, PRKACG, PRKAG2, PRKAR2B, PRKCA, PRKCD, PRKCE, PRKCG, PRKCI, PRKDC, PRKX, PRODH2, PROKR2, PROM1, PRPS1, PRSS16, PRSS21, PSAP, PSD3, PSEN2, PSIP1, PSMA2, PSMA3, PSMA5, PSMA6, PSMA7, PSMB10, PSMB2, PSMB5, PSMB8, PSMB9, PSMC3, PSMC3IP, PSMC4, PSMC6, PSMD1, PSMD10, PSMD11, PSMD14, PSMD2, PSMD3, PSMD4, PSMD5, PSMD6, PSMD7, PSMD8, PSMD9, PSTPIP1, PTBP3, PTCH1, PTGS2, PTHLH, PTK2B, PTP4A3, PTPA, PTPDC1, PTPN11, PTPN12, PTPN14, PTPRC, PYCARD, PYGB, PYGM, PYY, QDPR, QKI, QSOX1, RAB11A, RAB11B, RAB13, RAB17, RAB27A, RAB2B, RAB31, RAB38, RAB3D, RAB9A, RAC1, RACGAP1, RAD21, RAD23A, RAD51AP1, RAMP1, RANBP10, RANBP2, RAP1B, RAP2C, RAPGEF5, RARA, RARG, RASGRF1, RASGRP1, RASGRP3, RASIP1, RASSF5, RB1CC1, RBBP4, RBFOX2, RBL2, RBM15B, RBM48, RBM5, RBM8A, RBMS1, RBMX, RCAN1, RCBTB2, RCC2, RCL1, RDH11, RDH5, RETREG1, RFC2, RFC3, RFC4, RFC5, RGCC, RGS2, RGS4, RHOB, RHOBTB1, RHOBTB3, RHOC, RHOG, RHOQ, RHPN2, RIN2, RLIM, RNASE6, RNASEH1, RNF166, RNF175, RNF19B, ROCK2, ROR1, RORA, RPA3, RPGRIP1, RPL12, RPL14, RPL27A, RPL3, RPL3L, RPL5, RPL7A, RPS10, RPS13, RPS16, RPS17, RPS19, RPS20, RPS27, RPS5, RPS6KA1, RPS6KB2, RPS9, RRAGC, RRAS, RRAS2, RRBP1, RRM1, RRP1B, RSAD1, RTN1, RTN4, RXRA, RXRG, RYK, S100A1, S100A2, S100A4, S100P, S1PR5, SAA1, SACK1C, SAFB, SAMHD1, SART3, SATB2, SCAP, SCHIP1, SDC1, SDC2, SEC11A, SEC23B, SEC24A, SEC61A1, SEC62, SEL1L3, SELENBP1, SELENOP, SELENOW, SELPLG, SEMA3C, SEMA6A, SERP1, SERPINA1, SERPINA3, SERPINB2, SERPINB8, SERPIND1, SERPINF1, SERPINH1, SESN2, SET, SF3B3, SFTPD, SGK1, SGMS1, SH2D2A, SH3BP5, SH3D19, SH3GL2, SH3PXD2B, SH3TC1, SHC1, SHC3, SHC4, SIGMAR1, SIK1, SIRPA, SIRT1, SIX4, SKA2, SKP1, SKP2, SLC11A2, SLC1A7, SLC22A1, SLC22A15, SLC25A18, SLC25A25, SLC2A4, SLC36A2, SLC38A10, SLC38A2, SLC43A3, SLC44A5, SLC4A8, SLC4A9, SLC5A5, SLC5A6, SLC6A15, SLC6A5, SLC6A8, SLC7A5, SLC7A8, SLC8A3, SLC9A6, SLCO1A2, SLCO1B3, SLCO2B1, SLFN12L, SLIT2, SMAD3, SMARCC1, SMARCC2, SMC1A, SMC2, SMIM7, SMOC2, SMPD2, SMYD3, SNAI1, SNRPA, SNRPA1, SNRPB, SNRPD1, SNRPG, SNX4, SOCS1, SOCS2, SOCS3, SOD1, SOD2, SORL1, SOS1, SOX11, SP1, SP100, SP110, SP140L, SPACA1, SPAG5, SPARC, SPATA16, SPATA2, SPC24, SPDL1, SPEG, SPEN, SPINT1, SPNS3, SPP1, SPRR1B, SPRY2, SPTAN1, SPTLC2, SQSTM1, SREBF1, SRGN, SRSF2, SRSF7, SRXN1, SSB, SSBP2, SSR1, SSTR3, ST6GALNAC2, ST8SIA4, STAM, STAR, STARD10, STAT1, STAT2, STAT5A, STAT5B, STBD1, STIMATE, STK24, STOM, STON1, STRBP, STX16, STXBP1, STXBP2, SUB1, SULT2A1, SUPV3L1, SUSD6, SV2B, SYCP1, SYK, SYMPK, SYNC, SYNE3, SYNGR2, SYP, SYPL1, TAB1, TAC1, TACO1, TACR1, TAF12, TAF7, TAF9, TAL1, TAP1, TAPBP, TARP, TAS2R39, TAT, TBC1D8B, TBCA, TBP, TBPL1, TBX22, TBX3, TCEA1, TCEANC, TCF20, TCF25, TCP1, TDO2, TDRD1, TDRD7, TEC, TENM4, TERF1, TERF2, TESC, TESK1, TF, TFAP2A, TFAP2C, TFCP2L1, TFDP1, TFEB, TFR2, TGFB2, TGFBI, TGM5, THBS1, THBS2, THEMIS2, THUMPD1, TIFA, TIMCC, TIMM17A, TIMM23, TIMP2, TIMP3, TIPARP, TK1, TLR2, TLR8, TM4SF1, TMED10, TMED2, TMEM121B, TMEM164, TMEM51, TMEM65, TMEM79, TMEM97, TMSB15B, TMTC2, TNFAIP1, TNFRSF11B, TNFRSF18, TNFRSF21, TNFSF11, TNFSF9, TNPO1, TNRC6A, TNXB, TOB1, TOLLIP, TOM1L1, TOP2A, TOX3, TPBG, TPM1, TPP2, TPX2, TRAF1, TRAF3, TRAF4, TRAF6, TREX1, TRIB2, TRIB3, TRIM13, TRIM24, TRIM27, TRIM47, TRIM9, TRIP10, TRIP13, TROAP, TRPS1, TSC22D3, TSFM, TSNARE1, TSNAX, TSPAN5, TSPYL5, TTC17, TTC39A, TTLL4, TTLL7, TTYH3, TUBA1A, TUBA4A, TUBB2A, TUBB2B, TUBB3, TUBD1, TUSC1, TWIST1, TXNIP, TYSND1, U2AF1, UBA7, UBAP2, UBC, UBE2C, UBE2D3, UBE2I, UBE2L6, UBOX5, UBXN10, UBXN11, UCHL5, UCP2, UFC1, UGCG, UGP2, UGT1A4, UGT1A6, UGT1A8, UGT2B10, UHRF1, UNC13D, UNC5B, UPP1, URI1, USH2A, USO1, USP18, USP2, USP21, USP34, USP39, USP7, UTP11, UXS1, VAMP5, VAV1, VCAM1, VCAN, VCL, VDAC1, VEGFD, VEZF1, VGLL4, VIPR2, VLDLR, VN1R1, VWF, WAS, WASF2, WDR26, WDR37, WDR45B, WDR70, WDR75, WDR77, WDR83OS, WEE1, WIF1, WIPF1, WNK1, WNT10B, WNT2, WNT2B, WNT5A, WNT5B, WWC1, WWP2, XAB2, XBP1, XPO1, XRCC1, XRCC3, XRCC6, YARS1, YBX3, YTHDC1, YWHAE, YWHAQ, ZAP70, ZBBX, ZBTB14, ZBTB16, ZDHHC14, ZEB1, ZFP36, ZFP36L1, ZFYVE16, ZHX2, ZIC1, ZMAT3, ZMIZ1, ZNF217, ZNF304, ZNF347, ZNF451, ZNF521, ZNF529, ZNF564, ZNF597, ZNF600, ZNF638, ZNF701, ZNF704, ZNF771, ZNF79, ZNF839, ZYX
